Paper: PMC12075800
Source: Rummagene, which extracts columns of genes from supplementary tables. Genes are given as human symbols even where the study used another organism, and not in the table's order.

Column: 41467_2025_59628_MOESM1_ESM.pdf-4-Unnamed_0; 41467_2025_59628_MOESM1_ESM.pdf-5-Target
Genes (6): DDR1, EGFR, AKT1, CD274, ADRB2, CDK2
